Gene lists read by software from the paper's tables and supplementary files (Rummagene). Names were converted to human gene symbols, whatever the organism studied; row order is not kept.

Genes (5): MMP9, CCL20, IL33R, IL7R, TNFAIP6
Column: supp_jcb.201409032_JCB_201409032_sm.pdf-0-Gene_symbol
Caption: Supplemental Material

Paper: PMC4411275
